Source: Rummagene, which extracts columns of genes from supplementary tables. Genes are given as human symbols even where the study used another organism, and not in the table's order.

Genes (40): AKT1 AKT2 ATP5F1B BDNF CAT COX4I1 CREB1 CYCS DLG4 GPX1 HK1 HK2 INSR IRS1 IRS2 NDUFV1 NLGN1 NLGN2 NLGN3 NRXN1 NRXN2 NRXN3 NTRK2 PDHA1 PDHA2 PFKP PKM PPP1R9B PRKAA1 PTPN1 SDHA SDHB SLC2A1 SLC2A2 SLC2A3 SLC2A4 SOD1 SYP UQCRB UQCRC1
Column: 10020_2025_Article_1106.nxml-Table_1-Gene

Genes (12): AIF1 AKT1 BDNF CREB1 DBN1 DLG4 EIF2AK3 GAPDH GFAP LIMK1 SLC2A4 SOD2
Column: 10020_2025_Article_1106.nxml-Table_3-Protein

Paper: PMC11812219
